Gene lists read by software from the paper's tables and supplementary files (Rummagene). Names were converted to human gene symbols, whatever the organism studied; row order is not kept.

Genes (9): STUB1, UBA52, SKP1, RALA, USP9X, PSMD12, UBR5, PSMD11, BTRC
Column: Table_1.docx-0-Protein_list
Caption: Figure S1A . Subsequently, LC-MS/MS analysis was performed to identify those proteins (Additional file: **Supplementary Table S1**)  Click here for additional data file

Paper: PMC8093799
